Paper: PMC9046676 (part 1 of 2)
Source: Rummagene, which extracts columns of genes from supplementary tables. Genes are given as human symbols even where the study used another organism, and not in the table's order.

Column: Table1.XLSX-Supplementary_Table_2-Supplementary_Table_2_ac4C_modification_peaks_presented_by_gene_symbol
Caption: Click here for additional data file
Genes (2125): AATF ABCA2 ABCA7 ABCF3 ABHD14B ABHD8 ABL1 ACAA1 ACADS ACADVL ACAP3 ACBD4 ACBD6 ACIN1 ACLY ACSF2 ACSF3 ACTN4 ACTR1B ACTR3 ADA ADAM10 ADAM15 ADARB1 ADCK5 ADCY3 ADCY6 ADIPOR1 ADISSP ADRA2C ADRM1 AEBP2 AEN AFAP1 AFDN AGAP1 AGAP3 AGAP6 AGBL5 AGFG2 AGPAT1 AGPAT2 AGPS AGRN AHCYL1 AHNAK AHSA1 AIFM1 AIFM2 AJUBA AK4 AKAP1 AKAP12 AKAP8 AKAP8L AKIP1 AKT1 AKT1S1 AKT2 ALCAM ALDH16A1 ALDH2 ALDH3B1 ALDOA ALKBH2 ALKBH7 ALPI ALYREF AMBRA1 AMDHD2 AMPD2 ANAPC2 ANAPC7 ANKHD1-EIF4EBP3 ANKRD11 ANKRD40 ANKRD52 ANKRD9 ANKS6 ANP32B ANTKMT ANXA11 ANXA6 AOPEP AP1B1 AP1S1 AP2A1 AP2M1 AP3D1 AP5B1 AP5Z1 APEH APEX1 APLP1 APOL2 AQP3 ARAF ARAP1 ARF3 ARFGAP1 ARFRP1 ARGLU1 ARHGAP17 ARHGAP35 ARHGDIA ARHGEF1 ARHGEF2 ARID1A ARIH1 ARIH2 ARL2 ARL4D ARL5A ARL8A ARMC10 ARMC6 ARMCX3 ARMCX6 ARNT ARPC1B ARPC5 ARPC5L ARPIN-AP3S2 ARRB1 ARRB2 ARRDC1 ASCC2 ASH1L ASH2L ASIC1 ASL ASMTL ASPH ASPSCR1 ASRGL1 ASXL1 ATAD3A ATAD3B ATF4 ATF5 ATG101 ATG9A ATN1 ATP13A1 ATP2A2 ATP5IF1 ATRAID ATXN2L ATXN7L3 AURKAIP1 AVEN AVPI1 AXIN1 B3GALT6 B3GAT3 B3GNT9 B4GALNT4 B4GALT2 B4GALT7 BABAM1 BAD BAG1 BAG3 BAG6 BAHD1 BAK1 BAP1 BAX BAZ1B BBC3 BCAM BCAR1 BCAT2 BCKDHA BCL2L2-PABPN1 BCL3 BCL7B BCL9L BEX1 BHLHE40 BIN1 BLOC1S4 BMP1 BMP2 BMP6 BNIP2 BOK BOP1 BORCS6 BPNT2 BRAT1 BRD2 BRD4 BRD9 BRMS1 BRPF1 BRWD3 BSG BST2 BTBD1 BTF3 BTG1 BYSL C11orf68 C11orf86 C19orf33 C1QTNF6 C1R C1RL C1orf122 C1orf35 C5AR2 C6orf136 C6orf47 C8orf82 C9orf40 CA9 CAAP1 CACNB3 CACUL1 CALM3 CAMLG CANT1 CAPG CAPN1 CAPN10 CAPN2 CAPNS1 CAPZB CARD10 CARHSP1 CARM1 CARS2 CASC3 CASP14 CAVIN1 CAVIN3 CBFB CBLL1 CBS CBX2 CBX6 CBX8 CC2D1A CC2D1B CCDC106 CCDC107 CCDC137 CCDC22 CCDC28B CCDC51 CCDC71L CCDC85B CCDC9 CCDC97 CCHCR1 CCM2 CCN5 CCND3 CCNF CCNG2 CCNI CCNK CCNL2 CCNY CCS CCT3 CD151 CD2BP2 CD320 CD68 CD99 CD99L2 CDC16 CDC34 CDC42EP1 CDC42EP4 CDC73 CDCA4 CDH24 CDIPT CDK10 CDK16 CDK5RAP3 CDK9 CDKN1B CDKN1C CDKN2A CDR2 CDT1 CDV3 CDYL CEBPB CELF1 CENPB CENPT CEP170B CERCAM CERS2 CES2 CFAP298 CFD CFL1 CHAF1A CHCHD6 CHD2 CHD3 CHD4 CHERP CHID1 CHLSN CHMP1A CHMP4B CHMP7 CHPF CHPF2 CHST12 CHST13 CHTF18 CHTOP CIAO3 CIB1 CIRBP CITED2 CITED4 CIZ1 CKAP4 CKB CLASRP CLCN7 CLINT1 CLK2 CLK3 CLMB CLN6 CLPB CLPTM1 CLU CLUH CMAS CMBL CMIP CNNM3 CNOT11 CNOT12 CNOT3 CNOT6 CNP CNPY2 CNPY4 CNTROB COG4 COL15A1 COL4A5 COL5A1 COL5A2 COL7A1 COL9A3 COLGALT1 COMMD5 COPA COPE COPRS COPS6 COQ4 COQ8B COQ9 CORO1B COTL1 CPNE7 CPSF1 CPSF4 CPSF6 CPSF7 CPTP CRACD CREB3 CREBL2 CREBZF CRELD2 CRIM1 CRIP1 CRIP2 CRK CRTAP CRTC2 CRTC3 CSK CSNK1D CSNK1E CSNK1G2 CSRP1 CSTF2T CTBP1 CTCF CTDNEP1 CTDSP1 CTDSP2 CTSD CTSF CTSZ CTXN1 CUEDC1 CUEDC2 CUL7 CXCL16 CXXC1 CYB5R3 CYBA CYC1 CYREN DACT2 DAP DAPK3 DAZAP1 DBNL DCAF1 DCAF8 DCTN1 DCTN2 DCTN3 DCXR DDIT4 DDR1 DDRGK1 DDX11 DDX41 DDX42 DEAF1 DECR2 DENND1A DENND5A DEXI DGAT1 DGCR2 DGCR6 DGCR6L DGKZ DHODH DHRS3 DHRS4 DHX16 DHX34 DHX36 DHX37 DHX38 DIABLO DIAPH1 DLG5 DMAP1 DMPK DNAAF2 DNAAF5 DNAJA3 DNAJB1 DNAJB12 DNAJB2 DNAJC4 DNASE1L1 DNASE2 DNM2 DNMT1 DNMT3A DNPH1 DNTTIP1 DOLK DPH1 DR1 DRAP1 DROSHA DSP DTNBP1 DUS1L DUS3L DUSP1 DUSP12 DUSP9 DVL1 DVL2 DVL3 DYNC2I2 E2F1 E2F4 E4F1 EBPL ECE1 ECEL1 ECI1 EDF1 EED EEF1A2 EEF1D EEF2 EEFSEC EFNA3 EGFL7 EGLN2 EGLN3 EHD1 EHD2 EHD4 EHMT1 EHMT2 EID1 EID2 EIF2AK1 EIF2B2 EIF2B4 EIF3C EIF3G EIF4B EIF4G1 EIF4G3 EIF4H ELL2 ELOA EMC10 EMC4 EMC7 EMC8 EML2 EML3 ENAH ENDOG ENKD1 ENO3 ENSA ENTR1 ENTREP3 EPAS1 EPHA2 EPHB4 EPN1 EPPK1 EPS15L1 EPS8L2 ERBB2 ERF ERI3 ERLIN1 ERMP1 ERO1A ERP29 ESRP2 ESRRA ESS2 ESYT2 ETFB EVA1B EVA1C EVL EXOC7 EXOSC3 EXOSC4 FADD FADS1 FADS2 FAM120A FAM120C FAM168B FAM174A FAM174C FAM199X FAM20C FAM219B FAM241A FAM3A FAM3C FAM43A FAM50A FAM89B FANCE FANCG FARP1 FARSA FASN FASTK FBL FBLN1 FBN2 FBRS FBXL16 FBXL19 FBXL3 FBXL6 FBXO2 FBXO31 FBXO46 FBXO7 FBXW4 FBXW5 FDX2 FDXR FERMT2 FGFR2 FGFRL1 FHIP1B FHL3 FKBP10 FKBP4 FKBP5 FLII FLNA FLNB FLOT1 FLOT2 FLYWCH2 FMR1 FN3K FN3KRP FNTA FOXK2 FOXL2 FOXO4 FPGS FRA10AC1 FRAT2 FSCN1 FTSJ3 FUBP3 FUOM FURIN FUS FXR2 FZR1 G6PC3 G6PD GAA GABARAPL1 GADD45B GADD45GIP1 GALK1 GALNT2 GALNT6 GALNT7 GAMT GAR1 GAS1 GAS2L1 GATA2 GATAD1 GATAD2A GCHFR GCLC GCN1 GDI1 GET3 GFER GFUS GGA1 GGA2 GGNBP2 GHDC GIGYF1 GIPC1 GIT1 GJD3 GLE1 GLG1 GLIS2 GLRX5 GLUD1 GLYR1 GMCL1 GMPPA GMPPB GNAI1 GNAI2 GNAS GNB1 GNB2 GNB5 GNG11 GNL1 GOLGA8O GOLIM4 GOLM1 GOLPH3 GORASP2 GPANK1 GPAT4 GPATCH3 GPATCH8 GPC1 GPKOW GPN2 GPR108 GPR153 GPR37 GPSM2 GPT2 GRAMD1A GRAMD4 GRB2 GRHPR GRIPAP1 GRK2 GRK6 GRN GRWD1 GSDME GSE1 GSK3A GSK3B GSN GSPT1 GSTZ1 GTF2E2 GTF2F1 GTF2H4 GTF2I GTF2IRD1 GTF3C1 GTF3C4 GTF3C5 GTPBP1 GTPBP2 GTPBP3 GTPBP6 GUSB GYS1 H1-0 H1-10 H2AJ H2AX H2AZ2 HACL2 HAGH HAGHL HAPSTR1 HARS1 HAUS5 HCFC1 HCFC1R1 HDAC1 HDAC5 HDAC6 HDAC7 HDDC3 HDGF HDGFL3 HDHD5 HDLBP HEBP1 HEBP2 HECTD3 HEMK1 HES4 HES7 HEXIM1 HGH1 HGS HINT2 HK1 HK2 HLA-A HLA-C HLA-E HM13 HMG20B HMGA1 HMGXB3 HMOX2 HNRNPA0 HNRNPA1 HNRNPA2B1 HNRNPAB HNRNPC HNRNPD HNRNPL HNRNPM HNRNPR HNRNPUL1 HNRNPUL2 HOMER3 HOOK2 HOXC11 HPDL HPS6 HRAS HS2ST1 HSCB HSD17B10 HSD17B8 HSP90B1 HSPA1A HSPB7 HSPBP1 HSPH1 HUWE1 HYAL2 HYOU1 ICAM5 ID1 IDH2 IDH3B IER2 IER5 IER5L IFI27L1 IFI27L2 IFI6 IFRD2 IGF1R IGF2BP2 IGFBP4 IGHMBP2 IGSF8 IKBKG IL17RC IL4R ILF3 ILK ILRUN IMP4 IMPA2 INCENP INF2 ING1 INHA INHBE INO80B INO80C INPP5J INPPL1 INTS1 INTS11 INTS3 IPO4 IPO8 IQCJ-SCHIP1 IRAK1 IRF2BP1 IRF2BP2 IRF2BPL IRF3 IRX3 ISG15 ISG20 ISOC2 ITGA3 ITGA5 ITGB5 ITM2B ITM2C ITPR3 ITPRID2 ITPRIP ITPRIPL2 JAG2 JARID2 JDP2 JOSD1 JOSD2 JUNB JUND JUP KANK2 KAT2A KAT5 KAT8 KATNB1 KAZALD1 KCNAB2 KCNQ1 KCTD10 KCTD15 KDELR1 KDM1A KDM2A KDM3B KDM4A KDM5C KEAP1 KHDRBS1 KHNYN KHSRP KIAA0930 KIF1C KIF22 KIF26A KIF3B KIFBP KIFC1 KIFC2 KIFC3 KLC1 KLC2 KLC4 KLF13 KLF16 KLF5 KLHDC4 KLHL21 KLHL35 KMT2D KMT5C KPNA4 KRI1 KRT10 KRT7 KRT8 KXD1 L1CAM LAGE3 LAMA5 LAMB1 LAMB2 LAMP1 LAPTM4B LARP1 LARP6 LARS2 LASP1 LDB1 LDLR LDOC1 LEMD2 LENG8 LENG9 LGALS3BP LGR4 LHPP LIG1 LIMK1 LMAN2 LMAN2L LMF2 LMNA LONP1 LOXL2 LRFN4 LRP10 LRP11 LRP5 LRP8 LRPAP1 LRRC26 LRRC45 LRRC47 LRRC59 LRRC8A LSM14A LSM4 LSM7 LTBP3 LTBP4 LTBR LTO1 LUC7L LY6E LY6K LYSMD1 LZTS2 MACROD1 MACROH2A1 MAD1L1 MAF1 MAFG MAGEF1 MAN1A1 MAN1B1 MAN2B1 MAN2C1 MANBAL MANF MAOB MAP2K1 MAP2K2 MAP2K5 MAP2K7 MAP3K10 MAP3K11 MAP4K5 MAP7 MAP7D1 MAPK3 MAPK9 MAPKAP1 MAPKAPK3 MARCKSL1 MARK2 MARK3 MARK4 MARVELD1 MATK MAU2 MAZ MB MBD1 MBD2 MBD3 MBD6 MBOAT7 MCAT MCF2L MCM2 MCM5 MCM7 MCM8 MCRIP2 MCRS1 MDC1 MDFIC MEA1 MECP2 MED11 MED15 MED17 MED25 MED29 MED4 MEF2D MELTF MEN1 MESP1 METRN METRNL METTL13 METTL21A METTL26 METTL9 MEX3D MFN2 MFSD12 MGAT1 MGMT MIDN MIGA2 MIIP MINK1 MIS18A MISP MKNK2 MKRN1 MLEC MLF2 MLLT1 MLLT6 MOGS MON1B MORC2 MORF4L1 MOV10 MPDU1 MPHOSPH8 MPND MPRIP MPST MPZL1 MRC2 MRFAP1 MRGBP MRI1 MRM1 MRM3 MRPL2 MRPL23 MRPL24 MRPL28 MRPL37 MRPL4 MRPL41 MRPL46 MRPL49 MRPL9 MRPS26 MRPS34 MSANTD3-TMEFF1 MSI2 MSLN MSRB2 MTA1 MTA2 MTARC1 MTCH1 MTDH MTG2 MTHFSD MTSS2 MUS81 MUTYH MVB12A MVD MVP MXD3 MXD4 MXRA7 MYBBP1A MYC MYDGF MYG1 MYL6B MYO10 MYO1C MYPN MZT2A MZT2B NAA60 NAB2 NACC1 NACC2 NADK NAGK NAGLU NAIF1 NANS NAPRT NARS2 NAT14 NAT9 NBPF1 NBR1 NCAPH2 NCCRP1 NCKAP1 NCKAP5L NCKIPSD NCLN NCOR2 NDFIP2 NDOR1 NDUFA8 NDUFB7 NDUFB8 NDUFS6 NDUFV1 NECAB3 NECTIN2 NEK9 NELFA NELFB NELFCD NELFE NENF NETO2 NEURL4 NFATC2IP NFE2L1 NFIC NFKB2 NFKBIB NFS1 NHERF1 NHSL3 NIBAN2 NIPSNAP1 NISCH NKD2 NKIRAS2 NLE1 NLGN2 NME3 NME4 NMRAL1 NOA1 NOC2L NOC4L NOL12 NOL3 NOL7 NOM1 NOMO1 NOMO2 NOMO3 NOP14 NOP2 NOP9 NOTCH2 NPDC1 NPEPL1 NPEPPS NPLOC4 NPNT NPR1 NPTX1 NR1H2 NR1H3 NR2F1 NR2F6 NR4A1 NRARP NRBP2 NRDC NSD2 NSFL1C NSMCE3 NSMF NSUN2 NSUN5 NT5C NT5DC2 NTHL1 NTMT1 NUBP1 NUCB1 NUCKS1 NUCLEOLIN NUDC NUDT1 NUDT14 NUDT4 NUDT8 NUDT9 NUMBL NUP153 NUPR1 NUS1 NXPH4 OBSL1 OCIAD2 ODC1 OGA OGFOD2 OGFOD3 OGFR OGG1 OPLAH ORMDL3 OSBP OSBP2 OSBPL5 OTUB1 OTUD5 OTUD7B OTULIN OXLD1 P2RX5 P3H1 P3H2 P3H4 P4HA3 P4HB P4HTM PABPC4 PACS1 PACSIN2 PACSIN3 PAF1 PAFAH1B1 PAGR1 PAIP1 PAK4 PALM PANK2 PAPOLA PAQR4 PARP1 PARP10 PAWR PAXX PBX2 PBXIP1 PC PCBP1 PCED1A PCF11 PCGF2 PCGF6 PCNX3 PCOLCE PCSK1 PCSK7 PCSK9 PDCD11 PDCD4 PDE2A PDE3A PDF PDIA5 PDLIM2 PDLIM7 PDXDC1 PELP1 PEX10 PEX16 PEX26 PEX5 PFAS PFDN6 PFKL PFKM PFKP PGAM5 PGD PGGHG PGRMC2 PHC2 PHF1 PHF19 PHF21A PHF23 PHGDH PHKA1 PHLDA3 PHRF1 PHYHIP PI4KB PICALM PICK1 PIEZO1 PIGQ PIK3R2 PIM3 PIN1 PINK1 PIP4K2B PIP4P1 PIP5K1A PITHD1 PITPNA PITPNM1 PITX1 PKDCC PKIG PKMYT1 PKN1 PKN3 PKP3 PKP4 PLCB3 PLCD3 PLCG1 PLD3 PLEC PLEKHA3 PLEKHG3 PLEKHH3 PLEKHJ1 PLEKHM2 PLIN3 PLK1 PLOD3 PLXNA1 PLXNB2 PLXND1 PMEPA1 PMM1 PMPCA PNKD PNKP PNPLA2 PNPLA6 PODXL PODXL2 POGK POLA2 POLD1 POLD2 POLD4 POLE POLG POLL POLR1A POLR1G POLR2A POLR3D POLR3E POLR3GL POLR3H POLRMT POP7 POR PPAN-P2RY11 PPIL2 PPL PPM1F PPM1G PPP1CA PPP1CC PPP1R10 PPP1R11 PPP1R12C PPP1R13L PPP1R14B PPP1R15A PPP1R16A PPP1R18 PPP1R35 PPP1R37 PPP1R7 PPP1R9B PPP2CB PPP2R5A PPP4C PPP4R3B PPP5C PPP6R1 PPRC1 PQBP1 PRCC PREB PRKAR1B PRKCSH PRMT1 PRMT2 PRMT6 PRNP PROSER2 PRPF19 PRPF31 PRPF6 PRR13 PRR14 PRRC2A PRRC2B PRRC2C PRSS21 PSMB6 PSMC3 PSMC3IP PSMC5 PSMD2 PSMD3 PSME3 PSMG1 PSMG4 PTBP1 PTDSS2 PTEN PTGES2 PTGFRN PTGS1 PTOV1 PTPA PTPN11 PTPN12 PTPN18 PTPRF PTPRS PTRH1 PUF60 PUM1 PUS1 PVR PVRIG PWP2 PWWP2B PXDC1 PXDN PXN PYCR1 PYCR2 PYCR3 PYGO2 PYM1 QDPR QKI QPRT QSOX1 QSOX2 QTRT1 R3HCC1 R3HDM2 R3HDM4 RAB11B RAB11FIP1 RAB12 RAB17 RAB1B RAB20 RAB21 RAB22A RAB24 RAB26 RAB29 RAB2A RAB35 RAB40C RAB5A RAB5C RABL6 RAD23A RAD23B RAD51 RAF1 RAI1 RALBP1 RALY RANBP1 RANBP3 RANGAP1 RAP1A RAP1GAP2 RARA RARG RAVER1 RBBP6 RBCK1 RBFA RBM10 RBM12 RBM15B RBM38 RBM42 RBM6 RBM8A RBMX2 RCC1 RCC1L RCC2 RCCD1 RCN3 RDH10 RECQL4 RELA REPIN1 RETREG2 RETSAT REX1BD REXO4 RFX5 RFXANK RGL2 RHBDD3 RHEB RHOB RHOBTB2 RHOBTB3 RHOD RHOQ RHOT1 RHOT2 RHPN1 RILP RILPL1 RILPL2 RIN1 RING1 RIPK2 RIPOR1 RMI2 RMND5A RMND5B RNASEH2C RNASET2 RNF10 RNF121 RNF149 RNF166 RNF220 RNF25 RNF26 RNF31 RNF44 RNF5 RNF8 RNH1 RNPEPL1 ROR2 RPA1 RPL36 RPP25 RPS19 RPS6KA3 RPS6KA4 RPS6KB2 RPS8 RPS9 RPTOR RPUSD1 RPUSD2 RPUSD3 RRBP1 RRP1 RRP12 RRP7A RRS1 RTCB RTF1 RTL6 RTL8C RTN4RL2 RUFY1 RUMY2 RUSC1 RUSC2 RUSF1 RUVBL2 RXRA RXRB SAC3D1 SACK1A SACK1H SAFB SAFB2 SAMD1 SAMD11 SAP30BP SAP30L SARS2 SART1 SART3 SAV1 SBF1 SBNO2 SCAF1 SCAF11 SCAMP3 SCAP SCARA3 SCLY SCRIB SCRN2 SCYL1 SDC1 SDF2L1 SDF4 SDHA SDHAF1 SDR39U1 SDSL SEC14L1 SEC61A1 SEC63 SELENBP1 SELENOH SENP3 SENP6 SEPHS1 SEPTIN8 SEPTIN9 SERP1 SERPINH1 SETD6 SETD7 SEZ6L2 SF1 SF3A1 SF3A2 SF3B2 SF3B4 SFN SFSWAP SGPP1 SGSM3 SGTA SH2B1 SH3BP5 SH3BP5L SH3GLB2 SH3KBP1 SH3PXD2A SHARPIN SHC1 SHFL SHKBP1 SHMT2 SIGIRR SIGMAR1 SIK1 SIL1 SIN3A SIPA1 SIRT1 SIRT6 SIX2 SIX5 SKIC2 SLBP SLC10A3 SLC12A4 SLC12A7 SLC16A3 SLC1A5 SLC25A1 SLC25A10 SLC25A11 SLC25A23 SLC25A25 SLC25A28 SLC25A6 SLC29A2 SLC2A11 SLC2A4RG SLC30A5 SLC33A2 SLC35A2 SLC35E2B SLC35H1 SLC39A1 SLC39A13 SLC39A7 SLC3A2 SLC41A3 SLC43A2 SLC44A2 SLC4A2 SLC66A2 SLC6A6 SLC6A8 SLC6A9 SLC71A2 SLC75A1 SLC7A5 SLX1A SLX9 SMAD2 SMARCA2 SMARCA4 SMARCC1 SMARCC2 SMARCD1 SMCO4 SMDT1 SMOC1 SMOX SNAP29 SNAPC3 SNCG SND1 SNF8 SNN SNRNP25 SNRNP35 SNRNP70 SNRPB SNTB1 SNX1 SNX17 SNX3 SOCS3 SON SORBS3 SOX12 SOX4 SPAG16 SPAG7 SPATS2 SPC24 SPG7 SPIN2B SPINDOC SPIRE2 SPNS1 SPOUT1 SPRYD3 SPSB2 SPSB3 SPTBN2 SQSTM1 SRD5A1 SREBF1 SREBF2 SRF SRPRA SRRM1 SRRM2 SRRT SRSF4 SRSF9 SRXN1 SSBP3 SSBP4 SSH3 SSNA1 ST14 ST3GAL4 STARD3 STARD7 STAT5B STAT6 STAU1 STC2 STEAP3 STK11IP STK24 STK25 STK32C STRAP STRBP STRN4 STUB1 STX10 STX16 STX4 STX5 STX6 STXBP1 STXBP2 SUGP2 SUMF2 SUN2 SUPT5H SUPT6H SURF1 SURF2 SUV39H1 SUZ12 SVIL SYCE1L SYDE1 SYMPK SYNCRIP SYNPO SYT12 SYVN1 SZRD1 TAB1 TAF10 TAF1C TAF6 TAOK2 TAP2 TAPBP TARS2 TBC1D22A TBC1D25 TBC1D9B TBCD TBL2 TCEA1 TCEA2 TCF25 TCF3 TCIRG1 TCOF1 TEAD2 TEAD3 TEAD4 TEDC2 TELO2 TENT5A TERF2 TERF2IP TEX19 TEX264 TFAP2A TFAP4 TFCP2 TFE3 TGFB1 THAP11 THAP4 THEM6 THOC6 THOP1 THRA THRAP3 THTPA TIMELESS TIMM13 TIMM29 TIMM44 TJAP1 TK1 TKFC TKT TLE5 TLN1 TM9SF1 TM9SF3 TMCO6 TMED1 TMED9 TMEM109 TMEM129 TMEM132A TMEM141 TMEM158 TMEM160 TMEM164 TMEM184B TMEM203 TMEM238 TMEM250 TMEM259 TMEM47 TMEM59 TMEM65 TMUB1 TMUB2 TNFAIP1 TNFRSF12A TNFRSF1A TNIP2 TNNT1 TNPO2 TNS2 TOB2 TOM1 TOMM20 TOMM40 TOMM70 TONSL TOP1MT TOP2B TOR3A TP53I11 TP53I13 TP53I3 TPBG TPGS1 TPI1 TPRA1 TPRN TRADD TRAF2 TRAF7 TRAPPC6A TRIB3 TRIM11 TRIM25 TRIM26 TRIM27 TRIM28 TRIM41 TRIM47 TRIM56 TRIM65 TRIM8 TRIOBP TRIP10 TRIP6 TRMT1 TRMT2A TRMT6 TRMT61A TRPC4AP TRUB2 TSC22D3 TSC22D4 TSEN34 TSEN54 TSLIG3A TSLIG3C TSPAN17 TSPAN4 TSPYL1 TSPYL2 TSR2 TSR3 TSSC4 TTC19 TTC7A TTLL12 TTYH3 TUBB4B TUBG1 TUFM TUSC1 TUT1 TXLNA TXNDC15 TXNDC5 TXNRD2 TYK2 TYMP TYRO3 U2AF1 U2AF2 UBA1 UBA5 UBAC1 UBALD1 UBALD2 UBAP2L UBE2D2 UBE2G1 UBE2H UBE2I UBE2J2 UBE2K UBE2M UBE2S UBE4B UBFD1 UBL4A UBQLN1 UBQLN4 UBTD2 UBTF UBXN11 UBXN6 UCK1 UCK2 UGDH ULK1 ULK3 UNC45A UNC50 UNC93B1 UNKL UPF1 UPF2 UPF3A UPP1 UQCC3 UQCC4 URGCP URM1 USB1 USF1 USF2 USH1C USP11 USP21 USP48 USP5 USP9X UST UTP18 UTP3 VAMP2 VAPA VARS1 VARS2 VASN VASP VAT1 VAV2 VCL VEGFA VEGFB VGLL4 VHL VIM VPS18 VPS4A VPS51 VPS72 VTI1B WAC WASF2 WBP1 WBP11 WBP2 WDR1 WDR13 WDR18 WDR33 WDR4 WDR41 WDR46 WDR5 WDR6 WDR74 WEE1 WHR1 WIPF1 WIZ WLS WNT10B WRAP53 WRNIP1 WSB2 WWC1 WWOX XAB2 XBP1 XPC XPO1 XPO6 XPO7 XPOT XRCC1 XRCC3 YAP1 YARS1 YBEY YBX1 YBX3 YIF1A YIPF2 YIPF3 YJU2 YKT6 YLPM1 YTHDC1 YTHDF1 YWHAB YWHAH YWHAQ YY1 ZBED1 ZBTB12 ZBTB22 ZBTB4 ZBTB7A ZBTB7B ZBTB9 ZC3H13 ZC3H7B ZCCHC3 ZDHHC16 ZDHHC24 ZFAND3 ZFP36L1 ZFP91 ZFPL1 ZFYVE19 ZFYVE27 ZGPAT ZMAT2 ZMYND19 ZNF205 ZNF219 ZNF282 ZNF358 ZNF362 ZNF385A ZNF428 ZNF444 ZNF48 ZNF503 ZNF511 ZNF512B ZNF524 ZNF579 ZNF580 ZNF593 ZNF598 ZNF629 ZNF668 ZNF692 ZNF707 ZNF740 ZNF76 ZNF768 ZNF787 ZNHIT6 ZNRF1 ZSWIM8 ZSWIM9 ZYX

Column: Table1.XLSX-Supplementary_Table_3-Supplementary_Table_3_DEGs_between_tumor_and_normal_liver_tissues_in_LIHC_identified_by_limma
Caption: Click here for additional data file
Genes (249): AADAT ACSL4 ACSM5 ADH1B ADH1C ADH4 ADRA1A AFM AFP AKR1B10 AKR1C3 AKR1D1 ANGPTL6 ANXA10 APLN APOF ASF1B ASPG AURKA AURKB AVPR1A BAIAP2L2 BCHE BCO2 BHMT BIRC5 C6 C7 C9 CAP2 CCL20 CCNA2 CCNB1 CCNB2 CD34 CD5L CDC20 CDC45 CDC6 CDCA5 CDCA8 CDHR2 CDK1 CDKN2A CDKN2C CDKN3 CDT1 CENPF CENPM CENPW CETP CFP CHST4 CLEC1B CLEC4G CLEC4M CLRN3 CLTRN CNDP1 COL15A1 COL4A1 COL4A2 COLEC10 COX4I2 COX7B2 COXFA4L2 CRHBP CTHRC1 CXCL12 CXCL14 CYP1A2 CYP26A1 CYP2A6 CYP2A7 CYP2B6 CYP2C8 CYP2C9 CYP2E1 CYP39A1 CYP3A4 CYP4A11 CYP4A22 CYP8B1 DBH DCN DNASE1L3 DPT DTL DUSP9 E2F1 ECM1 EEF1A2 EGR1 ENTREP3 EPS8L3 ESM1 F9 FBP1 FCN2 FCN3 FEN1 FOS FOSB FOXM1 FXYD1 G6PD GABRD GCGR GDF2 GHR GLYAT GLYATL1 GMNN GNAZ GNMT GPC3 GYS2 HAMP HAO2 HGFAC HJURP HMGA1 HMMR HP HRCT1 HSD11B1 HSD17B13 HSPB1 IGF2 IGFALS INMT INS-IGF2 IQGAP3 JCHAIN KAT2A KCNN2 KDM8 KIF20A KIF2C KIF4A KIFC1 LCAT LCN2 LPA LY6E LYVE1 MAGEA1 MARCO MCM2 MCM6 MDK MELK MFSD2A MKI67 MMP11 MOGAT2 MT1E MT1F MT1G MT1H MT1M MT1X MT2A MUC13 MYBL2 NAT2 NCAPG NDC80 NEK2 NNMT NOTCH3 NQO1 NT5DC2 NUF2 NUSAP1 OIT3 OLFML2B PBK PCK1 PDZK1IP1 PEG10 PLK1 PLVAP PRC1 PTH1R PTP4A3 PTTG1 PZP RACGAP1 RBP7 RDH16 RECQL4 REG3A RETREG1 RNASEH2A ROBO1 RRM2 S100P SAA1 SAA2 SAA4 SACK1D SDS SERPINA11 SEZ6L2 SFN SFRP5 SHBG SLC10A1 SLC22A1 SLC22A10 SLC25A47 SLC26A6 SLC51B SLCO1B3 SPARCL1 SPC24 SPINK1 SPP1 SPP2 SQLE SRD5A2 STAB2 STMN1 TAT TCF19 TDO2 TGM3 THBS4 THRSP THY1 TK1 TMEM150B TMEM82 TOMM40L TOP2A TP53I3 TPM2 TPX2 TROAP TTC36 UBD UBE2C UBE2T UGT2B11 UGT2B7 UROC1 VIPR1 ZWINT

Column: Table1.XLSX-Supplementary_Table_5-Unnamed_6
Caption: Click here for additional data file
Genes (53): BLOC1S5 BMP6 BPHL C6orf52 CAGE1 CDYL DSP DUSP22 ECI2 EEF1E1 EXOC2 F13A1 FAM217A FAM50B FARS2 FOXC1 FOXF2 FOXQ1 GCM2 GCNT2 GMDS HUS1B IRF4 LY86 LYRM4 MAK MYLK4 NQO2 NRN1 PAK1IP1 PPP1R3G PRP4K PSMG4 PXDC1 RIOK1 RIPK1 RPP40 RREB1 SERPINB1 SERPINB6 SERPINB9 SLC22A23 SLC35B3 SNRNP48 SSR1 SYCP2L TFAP2A TMEM14B TMEM14C TUBB2A TUBB2B TXNDC5 WRNIP1

Column: Table1.XLSX-Supplementary_Table_5-Unnamed_9
Caption: Click here for additional data file
Genes (15): AKAP9 ANKIB1 CDK14 CDK6 CYP51A1 ERVW-1 FAM133B FZD1 GATAD1 KRIT1 LRRD1 MTERF1 PEX1 RBM48 SAMD9

Column: Table1.XLSX-Supplementary_Table_6-Unnamed_1
Caption: Click here for additional data file
Genes (138): ACADVL ACAP1 AIPL1 ALOX12 ALOX12B ALOX15B ALOXE3 ARHGEF15 ARRB2 ASGR1 ASGR2 ATP1B2 AURKB BACC1 BCL6B BORCS6 C17orf100 C17orf107 C1QBP CAMTA2 CCDC42 CD68 CHD3 CHRNB1 CHRNE CLDN7 CLEC10A CNTROB CTC1 CTDNEP1 CXCL16 CYB5D1 DERL2 DHX33 DLG4 DNAH2 DVL2 EFNB3 EIF4A1 EIF5A ELP5 ENO3 FBXO39 FGF11 FXR2 GABARAP GLTPD2 GP1BA GPS2 GUCY2D HES7 INCA1 KCNAB3 KCTD11 KDM6B KIAA0753 KIF1C KRABD2 LOC728392 MED11 MED31 MFSD6L MINK1 MIS12 MPDU1 MYH10 NAA38 NDEL1 NEURL4 NLGN2 NLRP1 NTN1 NUP88 ODF4 PELP1 PER1 PFAS PFN1 PHF23 PIK3R5 PIK3R6 PIMREG PITPNM3 PLD2 PLSCR3 POLR2A PSMB6 RABEP1 RANGRF RNASEK RNF167 RNF222 RPAIN RPL26 SAT2 SCIMP SENP3 SHBG SLC13A5 SLC16A11 SLC16A13 SLC25A11 SLC25A35 SLC2A4 SLC35G6 SLC52A1 SOX15 SPAG7 SPDYE4 SPEM1 SPEM2 STX8 TEKT1 TM4SF5 TMEM102 TMEM107 TMEM256 TMEM88 TMEM95 TNFSF12 TNFSF12-TNFSF13 TNFSF13 TNK1 TP53 TRAPPC1 TXNDC17 USP6 VAMP2 VMO1 WRAP53 WSCD1 XAF1 YBX2 ZBTB4 ZFP3 ZMYND15 ZNF232 ZNF594

Column: Table1.XLSX-Supplementary_Table_6-Unnamed_5
Caption: Click here for additional data file
Genes (296): ABCD4 ACOT1 ACOT2 ACOT4 ACOT6 ACTN1 ACYP1 ADAM20 ADAM21 ADCK1 ADSS1 AHNAK2 AHSA1 AK7 AKAP5 AKT1 ALDH6A1 ALKBH1 AMN ANGEL1 ANKRD9 AREL1 ARG2 ASB2 ASPG ATG2B ATP5MJ ATP6V1D ATXN3 BAG5 BATF BBOF1 BCL11B BDKRB1 BDKRB2 BEGAIN BRF1 BTBD6 BTBD7 C14orf132 C14orf180 CALM1 CATSPERB CCDC177 CCDC196 CCDC197 CCDC85C CCDC88C CCNK CDC42BPB CDCA4 CEP128 CEP170B CHGA CHURC1 CHURC1-FNTB CINP CIPC CKB CLBA1 CLMN COA8 COQ6 COX16 COX8C CPSF2 CRIP1 CRIP2 CYP46A1 DCAF4 DCAF5 DDX24 DEGS2 DGLUCY DICER1 DIO2 DIO3 DLK1 DLST DNAL1 DPF3 DYNC1H1 EFCAB11 EIF2B2 EIF2S1 EIF5 EML1 EML5 ENTPD5 ERG28 ERH ESR2 ESRRB EVL EXD2 EXOC3L4 FAM161B FAM181A FBLN5 FCF1 FLRT2 FLVCR2 FNTB FOS FOXN3 FUT8 GALC GALNT16 GARIN2 GLRX5 GOLGA5 GON7 GPATCH2L GPHB5 GPHN GPR132 GPR65 GPR68 GPX2 GSC GSKIP GSTZ1 GTF2A1 HEATR4 HHIPL1 HSP90AA1 HSPA2 IFI27 IFI27L1 IFI27L2 IFT43 INF2 IRF2BPL ISCA2 ISM2 ITPK1 JAG2 JDP2 KCNH5 KCNK10 KCNK13 KIF26A KLC1 LGMN LIN52 LRRC74A LTBP2 LYSET MAP3K9 MARK3 MAX MED6 MIDEAS MLH3 MOAP1 MOK MTA1 MTHFD1 NDUFB1 NEK9 NGB NOXRED1 NPC2 NRDE2 NRXN3 NUDT14 NUMB OTUB2 PACS2 PALS1 PAPLN PAPOLA PCNX1 PGF PIGH PLD4 PLEK2 PLEKHD1 PLEKHG3 PLEKHH1 PNMA1 POMT2 PPP1R13B PPP1R36 PPP2R5C PPP2R5E PPP4R3A PPP4R4 PRIMA1 PROX2 PSEN1 PSMC1 PTGR2 PTPN21 RAB15 RAD51B RBM25 RCOR1 RD3L RDH11 RDH12 RGS6 RHOJ RIN3 RIOX1 RPS6KA5 RPS6KL1 RTL1 SAMD15 SEL1L SERPINA1 SERPINA10 SERPINA11 SERPINA12 SERPINA2 SERPINA3 SERPINA4 SERPINA5 SERPINA6 SERPINA9 SETD3 SGPP1 SIPA1L1 SIVA1 SLC10A1 SLC24A4 SLC25A29 SLC25A47 SLC39A9 SLC8A3 SLIRP SMOC1 SNW1 SPATA7 SPTB SPTLC2 SRSF5 STON2 SUSD6 SYNDIG1L SYNE2 SYNE3 SYNJ2BP SYNJ2BP-COX16 TC2N TCL1A TCL1B TDP1 TDRD9 TECPR2 TEDC1 TEX22 TGFB3 TMED10 TMED8 TMEM121 TMEM179 TMEM229B TMEM63C TNFAIP2 TRAF3 TRIP11 TRMT61A TSHR TTC7B TTC8 TTC9 TTLL5 TUNAR UBR7 UNC79 VASH1 VIPAS39 VRK1 VRTN VSX2 VTI1B WARS1 WDR20 WDR25 WDR89 XRCC3 YLPM1 YY1 ZBTB1 ZBTB25 ZBTB42 ZC2HC1C ZC3H14 ZDHHC22 ZFP36L1 ZFYVE1 ZFYVE21 ZFYVE26 ZNF410 ZNF839

Column: Table1.XLSX-Supplementary_Table_6-Unnamed_6
Caption: Click here for additional data file
Genes (448): AADACL3 AADACL4 ACAP3 ACOT7 ACTL8 ACTRT2 ADGRB2 AGMAT AGRN AGTRAP AHDC1 AJAP1 AK2 AKR7A2 AKR7A3 AKR7L ALDH4A1 ALPL ANGPTL7 ANKRD65 ARHGEF10L ARHGEF16 ARHGEF19 ARID1A ASAP3 ATAD3A ATAD3B ATAD3C ATP13A2 ATP5IF1 AUNIP AURKAIP1 B3GALT6 BSDC1 C1QA C1QB C1QC C1QTNF12 C1orf159 C1orf167 C1orf174 CA6 CALML6 CAMK2N1 CAMTA1 CAPZB CASP9 CASZ1 CATSPER4 CCDC27 CCDC28B CCNL2 CD164L2 CD52 CDA CDC42 CDK11A CDK11B CELA2A CELA2B CELA3A CELA3B CENPS CENPS-CORT CEP104 CEP85 CFAP107 CFAP74 CHD5 CIROZ CLCN6 CLCNKA CLCNKB CLIC4 CLSTN1 CNKSR1 CNR2 COL16A1 CORT CPLANE2 CPTP CROCC CRYBG2 CTNNBIP1 CTRC DCDC2B DDI2 DDOST DFFA DFFB DHDDS DHRS3 DISP3 DNAJC11 DNAJC16 DNAJC8 DRAXIN DVL1 E2F2 ECE1 EFHD2 EIF3I EIF4G3 ELOA EMC1 ENO1 EPB41 EPHA2 EPHA8 EPHB2 ERRFI1 ESPN EXOSC10 EXTL1 EYA3 FAAP20 FABP3 FAM110D FAM131C FAM167B FAM229A FAM43B FAM76A FBLIM1 FBXO2 FBXO42 FBXO44 FBXO6 FCN3 FGR FHAD1 FNDC10 FNDC5 FUCA1 GABRD GALE GMEB1 GNB1 GPATCH3 GPN2 GPR153 GPR157 GPR3 GRHL3 H6PD HCRTR1 HDAC1 HES2 HES3 HES4 HES5 HMGCL HMGN2 HNRNPCL1 HNRNPCL2 HNRNPCL3 HNRNPCL4 HNRNPR HP1BP3 HPCA HSPB7 HSPG2 HTR1D HTR6 ICMT ID3 IFFO2 IFI6 IFNLR1 IGSF21 IL22RA1 INTS11 IQCC ISG15 KAZN KCNAB2 KDF1 KDM1A KHDRBS1 KIAA2013 KIF17 KIF1B KLHDC7A KLHL17 KLHL21 KPNA6 LACTBL1 LAPTM5 LCK LDLRAD2 LDLRAP1 LIN28A LRRC38 LRRC47 LUZP1 LYPLA2 LZIC MACO1 MAD2L2 MAN1C1 MAP3K6 MARCKSL1 MASP2 MATN1 MECR MED18 MEGF6 MFAP2 MFN2 MIB2 MICOS10 MICOS10-NBL1 MIIP MMEL1 MMP23B MORN1 MRPL20 MRTO4 MTFR1L MTHFR MTOR MUL1 MXRA8 MYOM3 NADK NBL1 NBPF1 NBPF3 NCMAP NECAP2 NHSL3 NIPAL3 NKAIN1 NMNAT1 NOC2L NOL9 NPHP4 NPPA NPPB NR0B2 NUDC OPRD1 OR4F16 OR4F29 OR4F5 OTUD3 PADI1 PADI2 PADI3 PADI4 PADI6 PAFAH2 PANK4 PAQR7 PARK7 PAX7 PDIK1L PDPN PEF1 PER3 PERM1 PEX10 PEX14 PGD PHACTR4 PHF13 PIGV PIK3CD PINK1 PITHD1 PLA2G2A PLA2G2C PLA2G2D PLA2G2E PLA2G2F PLA2G5 PLCH2 PLEKHG5 PLEKHM2 PLEKHN1 PLOD1 PNRC2 PPP1R8 PRAMEF1 PRAMEF10 PRAMEF11 PRAMEF12 PRAMEF13 PRAMEF14 PRAMEF15 PRAMEF17 PRAMEF18 PRAMEF19 PRAMEF2 PRAMEF20 PRAMEF22 PRAMEF25 PRAMEF26 PRAMEF27 PRAMEF33 PRAMEF4 PRAMEF5 PRAMEF6 PRAMEF7 PRAMEF8 PRDM16 PRDM2 PRKCZ PRXL2B PTAFR PTP4A2 PTPRU PUM1 PUSL1 RAB42 RAP1GAP RBBP4 RBP7 RCAN3 RCC1 RCC2 RER1 RERE RHCE RHD RNF186 RNF19B RNF207 RNF223 RPA2 RPL11 RPL22 RPS6KA1 RSRP1 RUNX3 S100PBP SAMD11 SCNN1D SDC3 SDF4 SDHB SELENON SERINC2 SESN2 SFN SH2D5 SH3BGRL3 SKI SLC25A33 SLC25A34 SLC2A5 SLC2A7 SLC30A2 SLC35E2B SLC45A1 SLC66A1 SLC9A1 SMIM1 SMPDL3B SNRNP40 SPATA21 SPEN SPOCD1 SPSB1 SRARP SRM SRRM1 SRSF10 SRSF4 SSU72 STMN1 STPG1 STX12 SYF2 SYNC SYTL1 SZRD1 TAF12 TARDBP TAS1R1 TAS1R2 TAS1R3 TCEA3 TENT5B TEX46 THAP3 THEMIS2 TINAGL1 TMCO4 TMEM200B TMEM201 TMEM222 TMEM234 TMEM240 TMEM278 TMEM39B TMEM50A TMEM51 TMEM52 TMEM54 TMEM82 TNFRSF14 TNFRSF18 TNFRSF1B TNFRSF25 TNFRSF4 TNFRSF8 TNFRSF9 TP73 TPRG1L TRIM63 TRNAU1AP TRNP1 TSLIG1 TSSK3 TTC34 TTLL10 TXLNA UBE2J2 UBE4B UBIAD1 UBR4 UBXN10 UBXN11 UQCRHL USP48 UTS2 VAMP3 VPS13D VWA1 VWA5B1 WASF2 WDTC1 WNT4 WRAP73 XKR8 YARS1 YTHDF2 ZBTB17 ZBTB40 ZBTB48 ZBTB8A ZBTB8B ZCCHC17 ZDHHC18 ZNF436 ZNF593 ZNF683
